Source: Rummagene, which extracts columns of genes from supplementary tables. Genes are given as human symbols even where the study used another organism, and not in the table's order.

Genes (44): TLR1, NFAM1, PML, PSMB3, HFE, GAB2, P2RX1, SOD2, PLSCR1, TNFRSF1A, CFP, GPR37L1, S100A8, ATP11A, SDCBP, AGPAT2, ITGAM, HLA-F, GSDMD, SLPI, ICAM1, GAA, HERC5, C5AR1, PRKCD, ZC3H12A, RAC2, SIN3A, TCIRG1, MAP2K3, B4GALT1, CSK, EDN1, RIPK2, LY96, FCER1G, CFLAR, RAPGEF2, IDO1, BMP2, DENND1A, CD63, SIRPA, AIM2
Column: SupplementaryTable5RNAseqGroupAvs118.xlsx-GSEA-GO-Unnamed_74
Caption: The PBMC transcriptome data from the CF (**Supplementary Table 5**)

Genes (42): ATP6V0C, TUBB4B, PRKD2, OSM, ADRA2B, ROCK1, RAB3A, GNAI2, IRAK2, RIGI, IRF7, BMP2, IL18RAP, P2RX1, PROK2, BAK1, GPR143, LILRA2, TBK1, GAB2, ADGRE2, GBP5, TCIRG1, B4GALT1, BCL6, NOTCH1, IL12RB1, MMP9, FFAR2, AP1G1, FPR2, CXCL8, ADAM17, IL18R1, CCL19, TRIM6, TREX1, SLC2A3, NBEAL2, CLEC7A, LYN, ITGAX
Column: SupplementaryTable5RNAseqGroupAvs118.xlsx-GSEA-GO-Unnamed_75
Caption: The PBMC transcriptome data from the CF (**Supplementary Table 5**)

Genes (43): TLR2, IKBKG, NOTCH1, TICAM1, CXCR1, CYRIB, IL12RB1, UNC93B1, TLR9, EP300, IRF7, NR1H2, MAPKAPK2, PROK2, BBC3, COTL1, S100A12, CREBBP, FFAR3, PDCD4, ADGRE5, GRB2, SEMA7A, PLCG2, BAD, TBK1, FES, IFIH1, GRN, ITGAM, CFLAR, IGF1R, PTAFR, P2RX1, RAPGEF2, FCAR, IFNL1, SEMA4D, SIGLEC5, FZD5, CTSD, B4GALT1, MDK
Column: SupplementaryTable5RNAseqGroupAvs118.xlsx-GSEA-GO-Unnamed_76
Caption: The PBMC transcriptome data from the CF (**Supplementary Table 5**)

Genes (42): SEMA4D, SASH3, GPR17, RAF1, CD53, FZD5, SDCBP, CACNA1D, TLR1, SEMA4A, LRG1, IL12RB1, MME, SOCS1, FFAR2, TLR4, CR1, CLEC4D, IRF1, MUC5B, CEACAM3, IL1RAP, IDO1, TNFRSF14, LY96, P2RX1, ADGRE5, ADORA2A, DUSP1, S100A8, GPR84, TGFB1, CREBBP, ADRA2B, CSK, BID, SEMA7A, GLIPR2, DNAJC3, VAV1, MMP25, ADAM17
Column: SupplementaryTable5RNAseqGroupAvs118.xlsx-GSEA-GO-Unnamed_77
Caption: The PBMC transcriptome data from the CF (**Supplementary Table 5**)

Genes (41): MAPK8IP1, EDN1, GBP1, PYGL, LRRK2, NFASC, NFKBIA, TRIM6, TRIB1, PML, ADGRE5, MMP25, TLR8, ANGPT1, RIPK2, SFRP2, RAPGEF2, TLR10, VAV1, PLAUR, SLC11A1, FCER1G, NAPA, AP1G1, FLOT1, LAMP2, GSDMD, B4GALT1, MCEMP1, CD274, IL27, CCL19, SEMA3C, IL1RN, CLEC4D, ROCK1, SEMA7A, DDIT3, HTRA2, TNFRSF1A, CD55
Column: SupplementaryTable5RNAseqGroupAvs118.xlsx-GSEA-GO-Unnamed_78
Caption: The PBMC transcriptome data from the CF (**Supplementary Table 5**)

Genes (44): ADGRE3, MYBPC3, IL1RN, P2RX1, LILRA5, GBP5, MMP25, CCL19, GADD45G, PADI2, MEFV, CSK, CLEC7A, SERPINA1, PRELID1, IFNL1, PLAU, AP1G1, SORL1, CLEC4E, PTPRN2, NFKBID, NPC2, IL27, OSM, MAPK8IP2, WAS, SELENOK, PPP1R9B, PIK3CD, CCN3, CCL3, RELB, TBK1, ISG15, MAP2K7, GLIPR2, SOCS1, IFNGR1, SLPI, TRIM6, FBXW7, ARL8A, HCK
Column: SupplementaryTable5RNAseqGroupAvs118.xlsx-GSEA-GO-Unnamed_79
Caption: The PBMC transcriptome data from the CF (**Supplementary Table 5**)

Genes (43): SLC9A1, GAA, SOCS1, IFNGR2, SIN3A, LILRA5, TNFAIP3, HIP1, IL18R1, MMP9, TUBB4B, IFNL1, ADGRE5, FFAR2, PIK3CD, ATP11A, IRF1, SERPINA1, ADAM17, PLAUR, SERPING1, ZC3H12A, PPIF, TLR6, ADRA2B, FCGR1A, IFIH1, RASSF2, MAP2K7, CREB3, IL12RB1, FLOT1, SDCBP, IGF1R, NR1H2, MGAM, RELA, CLEC4E, TRIM6, GNAI2, GPSM3, HIF1A, AZIN1
Column: SupplementaryTable5RNAseqGroupAvs118.xlsx-GSEA-GO-Unnamed_80
Caption: The PBMC transcriptome data from the CF (**Supplementary Table 5**)

Genes (41): CFLAR, RAB3A, TNFRSF14, TSPO, B4GALT1, SFRP2, IRF1, PLSCR1, PLAU, DOK3, COTL1, SPHK1, MMP25, TRIM6, RAF1, ACE2, CD274, ICAM1, PLAUR, S100A12, PLCG2, RAPGEF3, RARA, HSPA1A, HYAL2, GLIPR2, ADORA2A, SOCS1, PTAFR, SLC2A3, IL18RAP, BAD, NBEAL2, TLR10, AIM2, IL1R2, VAV1, TLR1, LILRB2, P2RX1, STAT1
Column: SupplementaryTable5RNAseqGroupAvs118.xlsx-GSEA-GO-Unnamed_81
Caption: The PBMC transcriptome data from the CF (**Supplementary Table 5**)

Genes (43): SLC11A1, UBE2D3, AP1G1, PLAUR, ROCK1, IRF1, PLSCR1, GADD45G, TRIM6, SORL1, WAS, TNFAIP6, IL27, BAK1, GBP1, MAPKAPK2, ABCD1, ITGA1, ADRA2B, TICAM1, BAIAP2, IFNL1, CD58, TLR2, STAT5A, VAV1, RBCK1, TLR9, SOCS1, SIGLEC5, PLAU, LTBR, FCAR, IRF7, SOD2, NLRC5, C5AR2, IGF2R, GHRL, FOXO3, NLRP6, CYSTM1, BBC3
Column: SupplementaryTable5RNAseqGroupAvs118.xlsx-GSEA-GO-Unnamed_82
Caption: The PBMC transcriptome data from the CF (**Supplementary Table 5**)

Genes (46): PLAU, STAT1, INHBB, CD58, GRB2, TLR1, BATF2, BMP2, SH2B2, TLR9, RAPGEF2, WAS, PADI2, RICTOR, BST2, FOXO3, NOD2, RAB5C, GPR84, CD274, TGFA, TRIB1, PDCD4, PIK3AP1, RALB, TNFSF13B, MDK, IRAK2, HIF1A, EIF2AK2, HFE, HYAL2, CD53, ADGRG3, IFNL1, IFIH1, CREBBP, TLR8, PELI1, IGF1R, LHFPL2, LY96, ZBTB7B, DDX3X, LRRK2, CYBA
Column: SupplementaryTable5RNAseqGroupAvs118.xlsx-GSEA-GO-Unnamed_83
Caption: The PBMC transcriptome data from the CF (**Supplementary Table 5**)

Genes (45): RHOF, RIPK2, RNF31, COL18A1, GRB2, GHRL, TRIM6, IRF7, RARA, CD55, EDN1, GBP5, TLR6, CMTM6, TYROBP, NEDD9, ADORA2A, IKBKG, NLRC5, RELA, AIM2, STXBP2, IL33R, BATF3, TNFRSF14, ZBP1, SDCBP, IL1R2, BAD, UNC119, SEMA4D, MCEMP1, SOCS1, TNIP1, LAMP2, GPR37L1, MAP3K8, PARP9, CLEC4E, STAT3, DDX3X, FAP, CHGA, LAMP3, SFN
Column: SupplementaryTable5RNAseqGroupAvs118.xlsx-GSEA-GO-Unnamed_84
Caption: The PBMC transcriptome data from the CF (**Supplementary Table 5**)

Genes (44): STAT3, DYSF, ADGRE3, EDN1, GLIPR2, TYROBP, SERPINB1, PAK1, C5AR2, RAB3A, CHGA, SFRP2, MAPKAPK2, RBCK1, TOM1, SOCS1, CD63, ADAM17, CXCL8, VEGFA, STAT1, BCL10, PELI1, CLEC4E, LILRB2, FCGR1A, ARL8A, HFE, TNK2, KLF4, CD177, TNFSF13B, ADAR, UBE2B, SEMA3B, SIRT2, SMPDL3B, PSME2, MAP3K8, MAPK3, NCF1, FPR1, GBP5, TLR1
Column: SupplementaryTable5RNAseqGroupAvs118.xlsx-GSEA-GO-Unnamed_85
Caption: The PBMC transcriptome data from the CF (**Supplementary Table 5**)

Genes (45): PIK3CD, TSG101, FFAR2, PARP9, CXCL1, PLCG2, GAA, MAPK3, GNAI2, ARF1, KLF4, FLOT1, STAT3, FBXW7, DGAT1, EIF2AK2, MAP3K3, BRAT1, PLAUR, NLRC5, FFAR3, SERPINB1, TCIRG1, SIRPB1, MAPK13, SELENOK, IGF2R, ZBP1, GSN, FAM89B, ATP6V0C, IFNL1, C5AR2, IFITM3, PSME1, PELI1, IRF1, MGAM, CSNK1D, INHBB, STXBP2, IFIH1, RNF31, SOCS3, RIGI
Column: SupplementaryTable5RNAseqGroupAvs118.xlsx-GSEA-GO-Unnamed_86
Caption: The PBMC transcriptome data from the CF (**Supplementary Table 5**)

Genes (44): DUSP1, MMP9, DOK3, NFKBID, BST1, ADGRG3, TRIB1, EIF2AK2, PDCD4, EP300, HYAL2, TBK1, SPHK1, ZBTB7B, RELA, BMP2, ADAM17, OSM, ADAR, TLR10, CD177, BCL6, SLC2A3, GSN, TANK, RASSF2, GHRL, SLPI, RBCK1, TRIM6, CARD16, CEBPB, SDCBP, CFLAR, NDST1, PSMB10, TLR6, BCL10, ANPEP, MAPK3, CTSD, GLUL, ITGA1, CD58
Column: SupplementaryTable5RNAseqGroupAvs118.xlsx-GSEA-GO-Unnamed_87
Caption: The PBMC transcriptome data from the CF (**Supplementary Table 5**)

Genes (45): PINK1, SEMA4D, RHOG, CEACAM3, TGFA, SLPI, ICAM1, TLR2, GRN, BRI3, ALOX5, IRF1, EHD4, STAT1, DISC1, ADIPOR1, CLEC7A, RPS6KA5, KLF4, IL18R1, RHOF, BAP1, FCAR, CADM4, IRAK2, DDX3X, PSME2, TUBB4B, CARD16, TNIP1, LILRA5, STX3, PARP9, SLC9A1, IRF7, ARRB2, CD59, RAC2, PLSCR1, ADORA2A, PLAUR, UNC13D, CYSTM1, BCL6, C3AR1
Column: SupplementaryTable5RNAseqGroupAvs118.xlsx-GSEA-GO-Unnamed_88
Caption: The PBMC transcriptome data from the CF (**Supplementary Table 5**)

Genes (43): EPHB1, MYADM, TIMP2, SFN, IKBKG, AGPAT2, CD14, AP1G1, CFP, GPR84, DNAJC3, ADAR, RAB24, FCGR2A, SIRT2, NOTCH1, ZC3H12A, NLRC5, FCGR1A, KLF4, FAS, STX1A, TUBB4B, EDN1, SFRP2, ADRA2B, CFLAR, STAT3, TLR4, NFAM1, ZBP1, IGF1R, PSME1, AKT1, CHGA, PRKD2, CREB3, NMI, RAB5C, OSM, SRF, NFASC, CD63
Column: SupplementaryTable5RNAseqGroupAvs118.xlsx-GSEA-GO-Unnamed_89
Caption: The PBMC transcriptome data from the CF (**Supplementary Table 5**)

Genes (45): RAPGEF2, PSMB9, IL1RN, PTPRN2, LILRA5, RASSF2, SNX10, TLR9, DAPK2, UBE2B, C5AR2, LILRA2, HIF1A, SELL, ATP6V0C, SDCBP, CYBA, MCEMP1, LILRB3, TXN, HDAC4, CMTM6, ADAM17, FZD5, MDK, ITGAX, PELI1, STAT5A, DNAJC3, IRAK2, PARD6A, LRRK2, MAPKAPK2, PARP9, TLR8, EIF2AK2, GSDMD, TBK1, ROCK1, PTPN6, HLA-E, SLPI, CKAP4, GNAI2, NR1H2
Column: SupplementaryTable5RNAseqGroupAvs118.xlsx-GSEA-GO-Unnamed_90
Caption: The PBMC transcriptome data from the CF (**Supplementary Table 5**)

Genes (43): WAS, ACSL1, SLC15A4, GADD45B, UBE2B, OSM, SDCBP, KLF4, RAB3A, ADGRE3, TLR8, ABHD2, HIP1, PSMB10, DDX3X, HCK, ZBTB7B, FAS, HK2, PSMB3, CANT1, MDK, ZBP1, BAD, PINK1, TUBB4B, CLEC4E, CXCR1, PARP9, LILRA2, CSNK1D, GLIPR2, DUSP1, RPS6KA5, TOM1, SIRT2, TGFA, SIRPA, CD46, CTSD, CSK, B4GALT1, ATP11A
Column: SupplementaryTable5RNAseqGroupAvs118.xlsx-GSEA-GO-Unnamed_91
Caption: The PBMC transcriptome data from the CF (**Supplementary Table 5**)

Genes (42): ADAR, HERC5, DDX3X, ADAM8, RAB3A, TRIB1, SPAG9, MAP3K11, ANGPT1, PLSCR1, NBEAL2, PSENEN, TBK1, IFNL1, MME, RIGI, MGAM, DGAT1, GPR37L1, NMI, PPM1F, TXN, VEGFA, IKBKG, GDF15, NFKBIZ, PLCG2, TLR9, IRAG2, LYN, ITGA1, IDO1, ANXA3, IL33R, TIMP2, HDAC4, CORO1A, P2RX1, TSG101, ARF1, CEBPB, CEACAM3
Column: SupplementaryTable5RNAseqGroupAvs118.xlsx-GSEA-GO-Unnamed_92
Caption: The PBMC transcriptome data from the CF (**Supplementary Table 5**)

Genes (46): IKBKG, BCL6, NFKBIA, SLC11A1, COTL1, TNFRSF14, MAP2K7, NFASC, IRAK2, PROK2, FFAR2, PSMB10, FFAR3, TMF1, GATA1, RAPGEF3, DUSP1, ALPK1, ICAM1, IFITM1, CA4, RPS6KA5, BAK1, PADI2, FCER1G, SIGLEC5, NFKBID, TGFA, TIMP2, PFKFB2, ADGRE5, MAP3K2, ANPEP, DOK3, FLOT1, RAF1, SIRPB1, LYN, RGS14, ING2, KDM5B, ANXA3, MAPKAPK2, CFLAR, TICAM1, SKIL
Column: SupplementaryTable5RNAseqGroupAvs118.xlsx-GSEA-GO-Unnamed_93
Caption: The PBMC transcriptome data from the CF (**Supplementary Table 5**)

Genes (44): STAT1, S100A9, BRI3, CYBA, RAPGEF2, NMI, RCVRN, DDX3X, RB1CC1, COTL1, LILRB3, TLR4, FLOT2, CD53, KLF4, PIK3R5, TNFRSF14, MMP25, IKBKG, PRKCD, BAD, SOCS1, TRIM25, NLRP6, CADM4, PLSCR1, BCL6, PSME2, CYSTM1, PTPRN2, BCL10, HLX, SIRPA, GAB2, C3AR1, C1R, CFLAR, IFIH1, GBP1, SEMA7A, ZBP1, ITGA1, TLR2, SOCS3
Column: SupplementaryTable5RNAseqGroupAvs118.xlsx-GSEA-GO-Unnamed_94
Caption: The PBMC transcriptome data from the CF (**Supplementary Table 5**)

Genes (45): GRINA, LILRB2, TNIP1, CXCR1, BMF, CYBA, FNIP1, MAPKAPK2, CSK, RAB5C, SELL, CD58, DDIT3, LILRB3, SIRT2, LAMP2, BCL10, PLSCR1, STAT3, TREX1, GDF15, IRAK2, ADGRE2, FFAR2, C1RL, TIMP2, RAB24, ISG15, NFE2L2, OASL, TLR8, PSME2, TLR1, DTX3L, PDCD4, BST1, KLF4, GATA1, S100A8, NFKBIA, MYADM, SEC14L1, ATP11A, PSME1, CNN2
Column: SupplementaryTable5RNAseqGroupAvs118.xlsx-GSEA-GO-Unnamed_95
Caption: The PBMC transcriptome data from the CF (**Supplementary Table 5**)

Genes (42): RELB, PGLYRP1, ZBP1, ACSL1, TIMP2, TLR10, ITGB2, IL1RAP, IFITM2, TLR8, CSK, ARL8A, LY96, PPP1R9B, MMP9, RASSF2, AP1G1, PSME1, RHOG, CHST11, TNFAIP6, TCIRG1, BCL3, GZMM, CFLAR, IRF7, DNAJC3, PSMB9, CMTM6, CKAP4, SIRT6, EP300, NLRC5, IKBKG, SLK, DTX3L, SOCS3, NBEAL2, SEPTIN4, SELL, LDLR, TRAF7
Column: SupplementaryTable5RNAseqGroupAvs118.xlsx-GSEA-GO-Unnamed_96
Caption: The PBMC transcriptome data from the CF (**Supplementary Table 5**)

Genes (44): PSMB9, DNAJC3, TYROBP, RHOG, PSMB3, SEC14L1, SPHK1, PARP9, EIF2AK2, ACSL3, S100A12, FLOT1, CLEC4E, ISG20, ADGRE5, TRIM25, GAA, ROPN1L, TLR6, MME, GDF15, RAF1, ATF3, SLC15A4, TRIM6, NLRP6, SIGLEC5, GPSM3, RASSF2, CREBBP, ITGAM, AIM2, IKBKG, TOM1, PPM1F, IL33R, BATF, SERPINA1, GRN, DYSF, RPS6KA5, TICAM1, PSMB10, PINK1
Column: SupplementaryTable5RNAseqGroupAvs118.xlsx-GSEA-GO-Unnamed_97
Caption: The PBMC transcriptome data from the CF (**Supplementary Table 5**)

Genes (44): PSME2, RAPGEF3, NFKBIA, PLSCR1, ARF1, DGAT1, PAK1, SLC2A3, MME, HERC5, FAS, PARP14, BST1, CD53, PSMB3, TLR1, SOCS1, PIK3AP1, MIDN, TRIM22, TRIM21, IL18RAP, PTAFR, GADD45G, TNFRSF8, SPHK1, BAK1, PSMB9, IGF2R, IRAG2, FES, PML, TLR4, UBE2D3, CRYBA1, CD177, OSM, PINK1, IFIH1, MDK, SBNO2, GHRL, MMP25, RAPGEF2
Column: SupplementaryTable5RNAseqGroupAvs118.xlsx-GSEA-GO-Unnamed_98
Caption: The PBMC transcriptome data from the CF (**Supplementary Table 5**)

Genes (46): SOCS3, TMEM119, ANPEP, BST1, SPI1, TLR8, PLAUR, ADGRG3, CDKN2D, IL18RAP, AIM2, TLR10, RAF1, CSK, PLSCR1, FCAR, NAPA, PSMB3, HSPA1A, LRRK2, TLR9, MMP9, PSME1, PIK3CD, YTHDF3, ZC3H12A, IFNGR1, PARP14, NLRP6, IL33R, IGF2R, FAS, PDCD4, ZBP1, GDF15, LAMP2, NBN, STAT2, PLAU, TXN, SPHK1, GADD45B, CLEC7A, TNIP1, CTSA, HCK
Column: SupplementaryTable5RNAseqGroupAvs118.xlsx-GSEA-GO-Unnamed_99
Caption: The PBMC transcriptome data from the CF (**Supplementary Table 5**)

Genes (45): ITPRIP, LY96, ADGRG3, MAPK3, YTHDF3, LTBR, EP300, TANK, PIK3AP1, RPS6KA5, IFNGR2, SMPDL3B, PSME2, MAPK14, PML, IFI6, TXN, RELA, RHOF, IL18RAP, NOTCH1, PLAU, GDF15, ARL8A, EDN1, RAB3A, RHOG, PRKCD, TREX1, TNFRSF1A, PPP1R15B, BRI3, IL31RA, LRRK2, HLA-F, IRF1, GPR84, NR1H2, DAPK2, GPSM3, MAP2K7, MAP3K11, PPP1R15A, TLR1, UBE2D3
Column: SupplementaryTable5RNAseqGroupAvs118.xlsx-GSEA-GO-Unnamed_100
Caption: The PBMC transcriptome data from the CF (**Supplementary Table 5**)

Genes (46): DCST1, HCK, TLR10, IL31RA, GAA, FPR2, IFIT3, TLR8, LILRB3, RIGI, LATS2, ICAM1, LCP2, GBP5, CCNK, VEGFA, C5AR1, CREBBP, PPP1R15B, IL1B, RGS14, RELB, TICAM1, S100A12, IFNGR2, LY96, GDF15, CLEC4D, FFAR3, TNIP1, MCEMP1, RHOF, PPIF, TANK, BST1, RAB24, LILRA5, SDCBP, PSME1, APC2, CARD16, TRAF7, CASP4, MAPK13, CD63, CORO1A
Column: SupplementaryTable5RNAseqGroupAvs118.xlsx-GSEA-GO-Unnamed_101
Caption: The PBMC transcriptome data from the CF (**Supplementary Table 5**)

Genes (46): CLEC7A, ICAM1, ADGRE3, CD63, ROCK1, RAB3A, PSMB10, SGK3, CKAP4, MEFV, AIM2, AGAP2, C3AR1, ITGA1, CREBBP, RAB1A, APOA2, CSF1, DCST1, SMPDL3B, ZYX, CEACAM3, IFIT2, CEBPB, SLC2A3, RGS14, LY96, HYAL2, LDLR, CD14, EPHB1, LCP2, AP1G1, UBE2D3, VEGFA, SIN3A, IRAK2, ADAM17, PPP1R15A, MAPKAPK2, ADGRG3, BATF, PSMB9, PPP1R15B, PLAUR, ATP6V0C
Column: SupplementaryTable5RNAseqGroupAvs118.xlsx-GSEA-GO-Unnamed_102
Caption: The PBMC transcriptome data from the CF (**Supplementary Table 5**)

Genes (46): RICTOR, INHBB, MGAM, PPP1R15B, LILRA5, PLAU, PSMB3, NFKBIZ, TRIM6, SEC14L1, NFASC, ATP6V0C, FFAR2, CTSD, RAB1A, IFNGR2, RGS14, STX3, SBNO2, MMP9, IL27, FCAR, NOD2, SLC15A4, IKBKG, TNFSF10, IRF9, UNC93B1, PLEK, TANK, HDAC4, PSMB9, SELENOK, AP1G1, NFAM1, F12, FPR2, TBK1, HLA-E, PSMB10, LILRB2, RGS2, CCN3, TYROBP, SDCBP, RAP1GAP
Column: SupplementaryTable5RNAseqGroupAvs118.xlsx-GSEA-GO-Unnamed_103
Caption: The PBMC transcriptome data from the CF (**Supplementary Table 5**)

Genes (46): GPR84, SIGLEC10, PSMB3, GNAI3, SIRT2, CTSD, IL10RB, TNFSF14, ZC3H12A, LTBR, IFIH1, TLR10, NFAM1, DOK3, IL18RAP, ITGAX, IFNGR1, LILRB3, RGS2, PTPRN2, CEACAM3, PARP14, SPRED2, MAPK3, ALPK1, RHOG, TNFAIP6, FFAR2, IL12RB1, MAP3K8, HLA-F, TNFAIP3, PGLYRP1, IRAG2, SELENOK, PTAFR, RAF1, PSMB9, BST1, PELI1, RALB, CD46, RICTOR, HYAL2, C5AR1, DOCK4
Column: SupplementaryTable5RNAseqGroupAvs118.xlsx-GSEA-GO-Unnamed_104
Caption: The PBMC transcriptome data from the CF (**Supplementary Table 5**)

Genes (43): TIFA, MAPK3, IFNGR1, SMPDL3B, CLEC7A, B4GALT1, TLR10, NR1H2, UBE2D1, RARA, PREX1, PML, PSMB3, TICAM1, NCF1, ARFGAP3, FPR1, B2M, YTHDF3, RELB, ATP11A, ANXA3, MCEMP1, PSME2, HCK, RND2, NFKBIA, RIGI, CTSA, CEACAM3, IL31RA, CSF1, TNFRSF1B, SLK, SQSTM1, CYSTM1, GBP1, SOCS3, ADGRG3, LILRB2, NFASC, IL1B, PYCARD
Column: SupplementaryTable5RNAseqGroupAvs118.xlsx-GSEA-GO-Unnamed_105
Caption: The PBMC transcriptome data from the CF (**Supplementary Table 5**)

Genes (46): CD274, PRKD2, COTL1, CD58, HIF1A, PTPRN2, TNFRSF1A, LILRA2, ZC3H12A, TREML4, IL31RA, BAIAP2, SIN3A, GPR37L1, GOLGA2, BST2, CSF1, LRRK2, GNA13, FPR1, TLR6, EP300, RHOG, NEDD9, NBEAL2, RHOF, IFNGR2, FBXW7, LY96, MAPK14, NFASC, RAB5C, PRKCD, TNFRSF14, PSME1, CEBPB, IL27, PGLYRP1, SIRT2, IGF1R, ADGRE3, BCL10, ICAM1, P2RX1, NLRP6, ISG15
Column: SupplementaryTable5RNAseqGroupAvs118.xlsx-GSEA-GO-Unnamed_106
Caption: The PBMC transcriptome data from the CF (**Supplementary Table 5**)

Genes (43): SMPDL3B, BATF, SERPING1, SIGLEC5, LCP2, RASSF2, ARAP1, DUSP1, CXCR1, FKBP8, IRF1, IDO1, IFNL1, AIM2, AKT1, HDAC4, UBE2D1, IL1RAP, TOPORS, IL1R1, ADAM17, ALPK1, ATP11A, ADORA2A, MGAM, PTPRN2, LRRK2, ITGAM, HCK, SPAG9, CMTM6, ARRB2, ADGRE5, SELENOK, C5AR2, FPR1, SEC14L1, CASS4, DCST1, TLR1, F2RL1, TIMP2, SPRED2
Column: SupplementaryTable5RNAseqGroupAvs118.xlsx-GSEA-GO-Unnamed_107
Caption: The PBMC transcriptome data from the CF (**Supplementary Table 5**)

Genes (46): RP2, MMP25, PGLYRP1, IRF1, IL27, LDLR, ATP11A, AGPAT2, HYAL2, MUC5B, TRIM6, TNFSF14, DOK3, SEC14L1, FFAR2, IFNL1, CSF1, TLR9, ITGAM, LILRB3, FFAR3, GBP1, PINK1, STK40, BCL6, CCL3, CXCL8, GSDMD, NBEAL2, IL18RAP, NFKBIZ, GPR37L1, ALPK1, FGF13, TANK, TOM1, DCUN1D3, AP1G1, CEACAM3, ROCK1, GATA1, CD53, TBK1, HDAC4, CSK, TNFRSF1B
Column: SupplementaryTable5RNAseqGroupAvs118.xlsx-GSEA-GO-Unnamed_108
Caption: The PBMC transcriptome data from the CF (**Supplementary Table 5**)

Genes (46): HLA-F, FFAR3, LAMP2, TNFRSF1A, SLC11A1, ZBTB7B, LDLR, FGR, ICAM3, LRRK2, ACSL3, DGAT1, HFE, SEMA7A, PANX2, CANT1, MDK, MAP3K8, HERC5, CLEC7A, SMPDL3B, NBEAL2, UNC119, EP300, IFIH1, CLEC4D, FAS, LY96, GPR37L1, LILRA2, SELENOK, VAV1, IL12RB1, MAP2K3, ADGRE2, GSN, UBE2D1, IRF7, HSPA1A, CYSTM1, PELI1, IFNGR1, MAP2K7, CDKN2D, RAC2, SIGLEC5
Column: SupplementaryTable5RNAseqGroupAvs118.xlsx-GSEA-GO-Unnamed_109
Caption: The PBMC transcriptome data from the CF (**Supplementary Table 5**)

Genes (43): SYAP1, PELI1, PLSCR1, CLEC4E, ZBTB7B, TNFRSF14, SIN3A, RAB5C, ANPEP, GBP5, S100A12, GAB2, WAS, CASP4, S100A8, MAPK8IP1, ARL8A, SIGLEC5, PTPN6, EP300, CD59, C5AR2, IL1RN, CORO1A, IL27, MDK, TXN, FFAR2, IRF7, RIPOR1, PSMB10, FPR2, EPG5, CD53, AGPAT2, PIK3AP1, SPAG9, GBP1, FCGR1A, IFNL1, TNFAIP6, TRIM21, PROK2
Column: SupplementaryTable5RNAseqGroupAvs118.xlsx-GSEA-GO-Unnamed_110
Caption: The PBMC transcriptome data from the CF (**Supplementary Table 5**)

Genes (45): GGT1, IRAK2, LAMP2, FCGR2A, TLR10, BRI3, PLCG2, RIGI, UBE2D1, RB1CC1, CMTM6, SOCS1, APOA2, TRIM22, CD53, ITGAX, SKIL, GADD45B, NFKB2, IL27, ISG15, MAPKAPK2, STX1A, ALPK1, SEMA7A, NLRP6, PLAUR, HLA-E, CTSD, BCL6, PIK3CD, GAA, CEBPB, UNC93B1, S100A9, F2RL1, TIFA, SERPINA1, RAB21, GATA1, RAPGEF2, ADCY4, VSIR, ZBP1, SPHK1
Column: SupplementaryTable5RNAseqGroupAvs118.xlsx-GSEA-GO-Unnamed_111
Caption: The PBMC transcriptome data from the CF (**Supplementary Table 5**)

Genes (44): RAC2, CACUL1, PIK3AP1, CASP5, GPR17, ARL8A, IL18R1, SLC2A3, MAPK8IP2, MCL1, NLRP6, SIN3A, CXCR1, RIGI, IFNL1, IL33R, FFAR2, RAB24, CREBBP, STAT3, TREML4, CHGA, MAPK3, ITGA1, GRN, TLR9, PLCG2, AP2A1, AGPAT2, LAMP2, IFNGR1, CLEC7A, LAT2, SOCS1, RGS2, MAP3K11, AKT1, IL18RAP, APOA2, FZD5, TNFRSF1A, TOM1, GSN, FLOT1
Column: SupplementaryTable5RNAseqGroupAvs118.xlsx-GSEA-GO-Unnamed_112
Caption: The PBMC transcriptome data from the CF (**Supplementary Table 5**)

Genes (46): SELL, MAPK3, CLEC7A, HCK, STAT3, FCAR, TNIP1, S100A12, NFKB2, LTBR, IL12RB1, GAA, NECAB2, MME, EDN1, MAPK8IP1, CD59, DIABLO, MAP3K2, CAMKK1, IL33R, DGAT1, IL1R1, EP300, F12, FCER1G, TLR10, TLR9, RAPGEF3, SEPTIN4, CLEC4D, BMF, RELB, WLS, CKAP4, FURIN, IL4R, ARL8A, NFE2L2, IRF1, IDO1, IFIH1, CNN2, NMI, ITGAX, ARRB2
Column: SupplementaryTable5RNAseqGroupAvs118.xlsx-GSEA-GO-Unnamed_113
Caption: The PBMC transcriptome data from the CF (**Supplementary Table 5**)

Genes (43): FZD5, ICAM3, PIK3R5, GATA1, MAPK14, ANPEP, CXCR1, FGR, VAV1, GPR84, SPHK1, RB1CC1, VSIR, TREML2, SLC15A4, UBE2D1, SMPDL3B, CLEC7A, POLR2E, PML, IRF7, CCN3, GPR143, PAK1, SELENOK, SLK, FCGR2A, GAA, RHOG, SLC2A3, SEC14L1, IRAK2, IDO1, MAP3K3, GBP5, TNFRSF1A, SEPTIN4, FNIP1, LRG1, ARHGDIA, PFKFB2, SOCS3, OSM
Column: SupplementaryTable5RNAseqGroupAvs118.xlsx-GSEA-GO-Unnamed_114
Caption: The PBMC transcriptome data from the CF (**Supplementary Table 5**)

Genes (44): NFKBIZ, CREBBP, MME, IRAG2, PADI2, BRI3, IL15RA, RICTOR, FANCA, EP300, VDR, RAB8B, OSM, LAT2, FCAR, FFAR2, HERC5, MAPK8IP2, MCEMP1, CCDC88B, IRF1, SLC2A3, NR1H2, TNFRSF1A, S100A8, NEDD9, FCGR1A, MAPK14, IFNL1, TNFRSF8, ZC3H12A, RGS14, DNAJC3, PPP1R15B, PIAS4, FFAR3, EPG5, SPHK1, RAF1, MDK, GDF15, ZBP1, CLEC4E, WAS
Column: SupplementaryTable5RNAseqGroupAvs118.xlsx-GSEA-GO-Unnamed_115
Caption: The PBMC transcriptome data from the CF (**Supplementary Table 5**)

Genes (43): NFKBIZ, NECAB2, CD274, CCM2L, GAB2, RGS2, CXCL1, DNAJB6, TNFRSF14, BCL10, RIGI, CTSA, ADIPOR1, GPSM3, IFIH1, CREBBP, ZBP1, SIN3A, DISC1, SEMA7A, ACSL1, LILRA5, RAB20, GPR84, LRRK2, PADI2, IRF1, PIK3AP1, SBNO2, ADGRE3, TRAF7, MAP3K8, INPP5K, FCAR, BCL6, SELL, ADAR, SEMG1, OSM, IFITM3, CASS4, RAB24, HIF1A
Column: SupplementaryTable5RNAseqGroupAvs118.xlsx-GSEA-GO-Unnamed_116
Caption: The PBMC transcriptome data from the CF (**Supplementary Table 5**)

Genes (42): PARP9, GPR84, F12, FGF13, PSENEN, NCF1, GAB2, ARF1, PARP14, DNAJA1, BCL10, LTBR, MCEMP1, ADORA2A, SOCS3, SELENOK, SEC16A, RAB43, VAV1, UNC93B1, TREX1, MGAM, SQSTM1, GBP5, TLR2, PIK3AP1, CKAP4, IL18R1, TNIP1, PDCD4, GBP1, PPM1F, RELA, RHOG, MDK, ADGRE2, IL1R1, APC2, PDE2A, CXCL1, DTX3L, MAPKAPK2
Column: SupplementaryTable5RNAseqGroupAvs118.xlsx-GSEA-GO-Unnamed_117
Caption: The PBMC transcriptome data from the CF (**Supplementary Table 5**)

Genes (42): STAT3, WAS, TIFA, CNN2, PIAS4, SPATA2, ARRB2, SLC15A4, STAT1, FES, FCGR1A, PTPN6, ATF3, YTHDF3, HIF1A, MCEMP1, IRAK2, RELB, S100A12, FURIN, ZC3H12A, PAK1, PELI2, CLEC7A, DOK3, SMPDL3B, TNFRSF1A, PIK3AP1, DYSF, CYBA, PARP14, ISG15, ICAM1, ADGRE3, BAK1, FFAR3, SYAP1, LY96, CNIH2, IDO1, CALCOCO2, PSME2
Column: SupplementaryTable5RNAseqGroupAvs118.xlsx-GSEA-GO-Unnamed_118
Caption: The PBMC transcriptome data from the CF (**Supplementary Table 5**)

Genes (43): TRIM25, PRKD2, ADGRE3, AP1G1, FFAR3, DNAJC3, EP300, RELA, CYSTM1, LILRA5, MMP9, CRYBA1, MGAM, NLRC5, ADAM17, PLAUR, EIF2AK2, MAP2K3, ADCY4, ALPK1, TREML4, AIM2, ITGAX, RPS6KA5, IFNGR2, TIFA, SEMA7A, RAF1, C5AR2, RICTOR, IRAG2, PSME1, TNIP1, SQSTM1, SLC9A1, GPSM3, TIMP2, FLOT1, BATF, SRGN, TANK, TICAM1, RAPGEF3
Column: SupplementaryTable5RNAseqGroupAvs118.xlsx-GSEA-GO-Unnamed_119
Caption: The PBMC transcriptome data from the CF (**Supplementary Table 5**)

Genes (42): CDKN2D, GSDMD, PLAU, NBN, LILRA2, HCAR2, S100A12, PELI2, MGAM, TREML4, RAB33B, RAB5C, RARA, SBNO2, UBE2D3, S100A9, RELB, DOK3, TIFA, DCST1, TRIM21, CD46, SEMA7A, TREML2, GADD45G, NMI, BMP2, IQSEC1, EIF2AK2, FNIP1, CTSA, STAT1, TMEM119, INPP5K, HYAL2, TLR1, ACE2, CASP5, LRG1, TBK1, CXCR1, NOTCH1
Column: SupplementaryTable5RNAseqGroupAvs118.xlsx-GSEA-GO-Unnamed_120
Caption: The PBMC transcriptome data from the CF (**Supplementary Table 5**)

Genes (41): KLF4, SLPI, RELB, CLEC4E, SMURF1, TREML2, RIGI, TLR10, PROK2, ADORA2A, IRF7, ZMIZ1, SDCBP, NLRC5, VAV1, RPS6KA5, TANK, NDST1, ACSL1, ABCD1, DNAJC3, TREML4, MME, POFUT2, S100A9, TRIB1, CYSTM1, ANGPT1, SESN2, CMTM6, CXCL1, NLRP6, DOK3, PARP9, CREBBP, BCL10, AP1G1, RASGRP4, PYGL, METRNL, MAPKAPK2
Column: SupplementaryTable5RNAseqGroupAvs118.xlsx-GSEA-GO-Unnamed_121
Caption: The PBMC transcriptome data from the CF (**Supplementary Table 5**)

Genes (40): PLCG2, INPP5K, PIK3CD, TNFRSF8, MAPK8IP1, ZBP1, CYSTM1, PRKCD, RAB5C, PIK3AP1, MAP2K7, CCN3, GPSM3, RNF149, SESN2, UBE2D1, SGK1, S100A12, SIN3A, CCNK, S100A8, B4GALT1, NPC2, TRAFD1, EIF2AK2, UBE2D3, TOM1, TMF1, NCF1, FCGR1A, NDST1, BAD, TUBB4B, NUCB1, UNC93B1, PDCD4, ADAR, FLOT1, IFNGR1, RAB3A
Column: SupplementaryTable5RNAseqGroupAvs118.xlsx-GSEA-GO-Unnamed_122
Caption: The PBMC transcriptome data from the CF (**Supplementary Table 5**)

Genes (41): FOXO3, MAPK8IP2, PDE2A, RAB5C, IFITM3, SEMA4D, CMTM6, COTL1, FZD5, RICTOR, FLOT1, IFITM1, DGAT1, SPRY3, P2RX1, DNAJC3, ACE2, IKBKG, MAPK8IP1, S100A8, PDCD4, SRF, CSNK1D, CLEC4E, TRIM6, PPP1R9B, IL1R2, UNC93B1, KCNJ2, WAS, FCGR1A, GPSM3, TNIP1, IGF2R, CXCL8, LCP2, PARP9, PGLYRP1, BCL3, MUC5B, TNK2
Column: SupplementaryTable5RNAseqGroupAvs118.xlsx-GSEA-GO-Unnamed_123
Caption: The PBMC transcriptome data from the CF (**Supplementary Table 5**)

Genes (41): ATF3, TRIM25, IRAK2, ICAM3, CMTM6, FBXW7, PPP1R15A, NOTCH1, ADGRG3, DUSP2, TLR8, FPR2, CHRNB2, NLGN3, ABCD1, ADGRE5, FGR, KLF4, NFKBIA, ALPK1, ADAR, IFIH1, PTAFR, CEACAM1, MAP3K8, LMTK2, MUC5B, ARRB2, C5AR2, RICTOR, DOCK5, LRG1, ELMO2, PPIF, CAMKK2, ANPEP, RAC2, SMPDL3B, TOM1, DDIT3, GSDMD
Column: SupplementaryTable5RNAseqGroupAvs118.xlsx-GSEA-GO-Unnamed_124
Caption: The PBMC transcriptome data from the CF (**Supplementary Table 5**)

Genes (41): CD59, ALPK1, CSF1, OASL, PPP1R15B, DGAT1, GRB2, MAPK13, SLC11A1, IFITM1, SPHK1, TIFA, UNC13D, PLSCR1, B4GALT1, PP2D1, IFNGR2, VEGFA, RASSF2, NFKBIZ, MMP25, NCF1, LITAF, TOM1, RHOF, SOCS3, RAC2, GRB10, FCGRT, SLPI, TLR10, SEC14L1, BRI3, STAT2, IL1RN, NLRP6, IRAK2, ICAM3, EPG5, PYGL, EPB41L5
Column: SupplementaryTable5RNAseqGroupAvs118.xlsx-GSEA-GO-Unnamed_125
Caption: The PBMC transcriptome data from the CF (**Supplementary Table 5**)

Genes (45): HIF1A, IKBKG, CD63, NPC2, CXCL8, GHRL, TIFA, DGAT1, HTRA2, EP300, ANPEP, IFITM2, TYROBP, C3AR1, ROCK1, TREML4, DDX3X, CSK, IFITM3, GADD45B, VAV1, PSME2, PINK1, TRAFD1, RAB20, RAC2, SAMSN1, UBE2D3, IGF2R, NLRP6, CRB2, TUBB4B, RALB, PELI1, PDCD4, FUT7, OSM, PPM1F, EPG5, RAB24, NFKBID, SORL1, FCGR2A, CFP, CRYBA1
Column: SupplementaryTable5RNAseqGroupAvs118.xlsx-GSEA-GO-Unnamed_126
Caption: The PBMC transcriptome data from the CF (**Supplementary Table 5**)

Genes (46): FAS, FLOT2, PIK3AP1, NFKBIZ, TREML2, CREB3, SLK, NCF1, IFNGR1, RAF1, INHBB, MAP3K11, TNIP1, TNFSF10, PML, COTL1, ATP6V0C, PSMB10, LILRA2, PSME1, RAB43, ITPRIP, G0S2, TREML4, GSN, BAP1, LAT2, CSF1, CREBBP, OASL, DDIT3, CDKN2D, LYPLA2, CKAP4, AKT1, SPRED2, BST2, UBE2D1, PIK3CD, MMP9, ANPEP, TRIM25, BRI3, HCK, ISG20, ADGRG3
Column: SupplementaryTable5RNAseqGroupAvs118.xlsx-GSEA-GO-Unnamed_127
Caption: The PBMC transcriptome data from the CF (**Supplementary Table 5**)

Genes (43): SESN2, NLRC5, MCTP1, S100A12, BRI3, SELL, SCYL1, PAK1, CEACAM1, MAP3K2, RAB24, MEFV, NEDD9, CTSD, IFITM2, TNIP1, ALOX5, LRG1, PML, F12, CEBPB, PSMB9, LATS2, MUC5B, PTAFR, TNFSF14, SOCS1, CALCOCO2, TRIM22, MAPK8IP1, SLPI, SFN, SLC15A4, UBE2D1, GNAI3, RHOF, IL1R2, GBP1, SPNS2, PREX1, NOTCH1, GSDMD, RB1CC1
Column: SupplementaryTable5RNAseqGroupAvs118.xlsx-GSEA-GO-Unnamed_128
Caption: The PBMC transcriptome data from the CF (**Supplementary Table 5**)

Genes (45): PYGL, PARP9, ISG20, CAMK1G, CARD16, RHOG, CASP4, RAF1, ICAM3, RPS6KA5, FBXW7, SMPDL3B, STAT2, IGF2R, USF1, RIGI, IL4R, NFE2L2, CKAP4, AP1G1, ANGPT1, EDN1, RNF149, MAPK8IP2, CEACAM3, PPP1R15A, DYSF, CR1, GNA13, MUC5B, MAP3K8, CNN2, IFNGR1, CD63, STAT1, CASS4, SIRPA, FPR1, RAB24, KLF4, PSMB3, DNAJC3, PIK3R5, GSN, IRAG2
Column: SupplementaryTable5RNAseqGroupAvs118.xlsx-GSEA-GO-Unnamed_129
Caption: The PBMC transcriptome data from the CF (**Supplementary Table 5**)

Paper: PMC7523134 (part 3 of 6)
